Gene lists read by software from the paper's tables and supplementary files (Rummagene). Names were converted to human gene symbols, whatever the organism studied; row order is not kept.

Genes (28): ATP2A2, BAG3, CAMTA2, CCN2, CHORDC1, CRYAB, DDX42, DNAJA1, DNAJB1, DNAJB2, DNAJB5, EMD, FKBP5, HSF1, HSP90B1, HSPA5, HSPB8, HSPH1, KRAS, MANF, MAP2K3, MAPKAPK2, MYH9, PTPN1, RCAN1, SDC4, STIP1, UBE2G2
Column: pgen.1004006.s007.xlsx-final_sig_geneset_file_13638102-Unnamed_1; pgen.1004006.s007.xlsx-final_sig_geneset_file_13638102-Unnamed_2
Caption: with circulatory shock, stress and cardiac conditions (e.g., cardiomyopathies, hypertrophy, cardiomegaly), Figure 4B and **Table S3**  Disease Enrichment for rat cluster 1. R: Ratio of enrichment for disease associated genes, rawP: enrichment p-value from hypergeometric test, adjP: enrichment p-value adjusted for the multiple testing.(XLSX)  Click here for additional data file

Genes (13): E2F1, ESR1, FOXC1, INSM1, IRF1, IRF2, NFYA, RELA, REST, RREB1, SP1, TFAP2A, ZEB1
Column: pgen.1004006.s009.xlsx-functional_annot_hs_clusters-Unnamed_10
Caption: () in human cluster 1 and “synaptic transmission” () in human cluster 2, respectively (**Table S5**)  Functional annotation of co-expression clusters identified in human fetal neocortex.(XLSX)  Click here for additional data file

Paper: PMC3879165
